Source: Rummagene, which extracts columns of genes from supplementary tables. Genes are given as human symbols even where the study used another organism, and not in the table's order.

Genes (8): FGF8, FGFR1, PROK2, PSMB1, PSMA2, PROKR2, GLOD4, CHD7
Column: 41598_2024_57877_MOESM1_ESM.pdf-1-Sample_1

Paper: PMC10973433
